Paper: PMC7131892 (part 52 of 222)
Gene lists read by software from the paper's tables and supplementary files (Rummagene). Names were converted to human gene symbols, whatever the organism studied; row order is not kept.

Column: NIHMS1554664-supplement-Sup_DataSet_5.xlsx-GO_ALS-Unnamed_129
Caption: top of the list by performing an incremental enrichment analysis (Methods, see Supplementary Data 4–**5**)  Supplementary Data 5 Gene ontologies of brain disorder risk genes based on cMAGMA
Genes (30): ABI3BP, AP1AR, ARID5B, ASGR2, BCL11B, CHEK2, CXCR4, DDX23, ERBB2, GJA1, ICAM2, ITPR1, JUN, KHDRBS1, MALT1, MTSS1, NAIF1, NPPA, PRKAA2, RUNX1, SCRT2, SEPTIN7, SLC9B2, SMARCA5, SOCS3, SPRY2, SPTBN2, THRA, TSEN15, WARS1

Column: NIHMS1554664-supplement-Sup_DataSet_5.xlsx-GO_ALS-Unnamed_130
Caption: top of the list by performing an incremental enrichment analysis (Methods, see Supplementary Data 4–**5**)  Supplementary Data 5 Gene ontologies of brain disorder risk genes based on cMAGMA
Genes (31): ADAMTS12, AGRP, AK4, BCL2, CBX3, CDK5R2, CHD1, COMMD1, CTSF, DHX36, DNAAF4, FLRT2, FYTTD1, GLIS2, GPNMB, HK1, IGF1R, LRRC59, MACF1, MED16, NDUFAF2, NDUFC2, PPP3CA, PTCH1, RPS27L, SOD1, SRGN, SYVN1, TIMM29, TYW1, WNT7A

Column: NIHMS1554664-supplement-Sup_DataSet_5.xlsx-GO_ALS-Unnamed_131
Caption: top of the list by performing an incremental enrichment analysis (Methods, see Supplementary Data 4–**5**)  Supplementary Data 5 Gene ontologies of brain disorder risk genes based on cMAGMA
Genes (28): ADAM8, APP, CDK10, CIT, FAF1, GHRL, GMPS, HMG20A, HNRNPA2B1, KLC2, KLF4, MMP16, NCOR1, NME6, PLPP3, PRMT2, PTH, RPS11, RUVBL1, SLC30A8, SMARCA4, SULF2, TTN, UBXN2A, VIL1, WIPF2, YWHAE, ZNF366

Column: NIHMS1554664-supplement-Sup_DataSet_5.xlsx-GO_ALS-Unnamed_132
Caption: top of the list by performing an incremental enrichment analysis (Methods, see Supplementary Data 4–**5**)  Supplementary Data 5 Gene ontologies of brain disorder risk genes based on cMAGMA
Genes (30): ADAMTS3, AKT1, BMP3, CHD9, DAB2IP, EGR2, GLMN, GP1BA, GPER1, KCNB1, LPCAT1, LRFN1, METTL6, MUC1, MYOCD, NDUFS4, NF1, NTRK3, OPTN, PAQR6, PEX19, RPL13A, SUPV3L1, TICAM1, TLN2, TNK1, TRAF6, UCN3, VTN, ZWINT

Column: NIHMS1554664-supplement-Sup_DataSet_5.xlsx-GO_ALS-Unnamed_133
Caption: top of the list by performing an incremental enrichment analysis (Methods, see Supplementary Data 4–**5**)  Supplementary Data 5 Gene ontologies of brain disorder risk genes based on cMAGMA
Genes (30): ABLIM3, ADA, ADCYAP1, CENPK, CERS2, CPE, DCTN2, DDX10, DDX39A, EIF2AK4, FCER1G, GIP, KAT6B, MMP14, MSX1, NPPA, PLK5, QTRT1, RAB38, RPL11, RPTOR, SOCS1, SSTR5, STXBP4, TAF7, TLR4, TRAF6, UQCRQ, WNT7A, YWHAH

Column: NIHMS1554664-supplement-Sup_DataSet_5.xlsx-GO_ALS-Unnamed_134
Caption: top of the list by performing an incremental enrichment analysis (Methods, see Supplementary Data 4–**5**)  Supplementary Data 5 Gene ontologies of brain disorder risk genes based on cMAGMA
Genes (29): ABRA, ACAN, ADORA2A, CALR, CCDC85B, CDK2, CYB5R1, DCUN1D3, DDX60L, DUSP10, ENDOG, FGF18, GATAD1, HEYL, IGF2R, INKA1, ITGB2, MYC, NSUN6, OBSL1, PGAM2, RAB6A, RIPK3, RNF149, RPL34, RPS8, SMAD4, SRSF6, SVBP

Column: NIHMS1554664-supplement-Sup_DataSet_5.xlsx-GO_ALS-Unnamed_135
Caption: top of the list by performing an incremental enrichment analysis (Methods, see Supplementary Data 4–**5**)  Supplementary Data 5 Gene ontologies of brain disorder risk genes based on cMAGMA
Genes (30): ADAMTS4, ATP1B1, CARM1, CCL21, CCT3, CRLF3, CRTAM, CSE1L, CYP7A1, EIF2AK4, ERCC6L2, FOXA1, FXN, GCSAM, GDF6, GPR15LG, HJURP, ITGB2, MARS2, MIS18A, NLRP3, NRG3, PARP10, PHF2, PRDM15, PTPN11, S100A8, SEC24C, UVSSA, VAPB

Column: NIHMS1554664-supplement-Sup_DataSet_5.xlsx-GO_ALS-Unnamed_136
Caption: top of the list by performing an incremental enrichment analysis (Methods, see Supplementary Data 4–**5**)  Supplementary Data 5 Gene ontologies of brain disorder risk genes based on cMAGMA
Genes (30): ACP4, APOE, ARRB1, CAPZA3, CCT3, CDK5R1, CHAF1B, CREBRF, DDX28, DLX1, FBP1, FDXACB1, FOXJ1, GHRL, GOLPH3L, HEXIM1, HSPA8, KANK2, LAD1, NRIP1, RAB22A, SENP2, SIN3A, SIRT3, SNAI1, SYNE3, TMEM190, TSPYL5, UGT1A1, XPO5

Column: NIHMS1554664-supplement-Sup_DataSet_5.xlsx-GO_ALS-Unnamed_137
Caption: top of the list by performing an incremental enrichment analysis (Methods, see Supplementary Data 4–**5**)  Supplementary Data 5 Gene ontologies of brain disorder risk genes based on cMAGMA
Genes (30): ADGRB1, AKT1, CALR, CDKN1A, CEBPA, CERS2, EHD1, EIF2B5, EMILIN1, KIF5B, MAP3K10, MED30, MYO1D, NBEAL2, NDUFB6, NKX6-1, PADI4, PAXIP1, POLG2, PRKCD, RTN4RL2, RUVBL2, SERTAD2, SPON2, STX16, TOB2, TP53BP2, UNC13A, WRNIP1, ZNF655

Column: NIHMS1554664-supplement-Sup_DataSet_5.xlsx-GO_ALS-Unnamed_138
Caption: top of the list by performing an incremental enrichment analysis (Methods, see Supplementary Data 4–**5**)  Supplementary Data 5 Gene ontologies of brain disorder risk genes based on cMAGMA
Genes (29): ACAN, ADAMTS13, AP2A2, ATXN1, CDK5R1, CHP1, DDRGK1, DDX41, DUSP10, GAS2L1, GATC, GPER1, GPR27, IL17RC, ITGAV, M1AP, MAP1S, METTL14, MTA1, MYRF, NAA15, NCSTN, NLRP12, NR0B2, NRXN2, NUP85, RGMA, SNAP47, VCP

Column: NIHMS1554664-supplement-Sup_DataSet_5.xlsx-GO_ALS-Unnamed_139
Caption: top of the list by performing an incremental enrichment analysis (Methods, see Supplementary Data 4–**5**)  Supplementary Data 5 Gene ontologies of brain disorder risk genes based on cMAGMA
Genes (29): AARSD1, ACP4, CAV3, CENPB, CTSE, EIF4G2, EP400, FCGR3B, MATN1, MYH2, NUP153, OLFM1, PAWR, PPARG, PRAME, PRKAR1B, PRKCD, PTTG1IP, RECQL4, RUNX1, SEMA7A, SNAPIN, SRP9, STOML2, SUGT1, TFDP1, TNFRSF21, TRH, TSHR

Column: NIHMS1554664-supplement-Sup_DataSet_5.xlsx-GO_ALS-Unnamed_140
Caption: top of the list by performing an incremental enrichment analysis (Methods, see Supplementary Data 4–**5**)  Supplementary Data 5 Gene ontologies of brain disorder risk genes based on cMAGMA
Genes (28): ALPL, AP2A1, BMP4, CXCR1, DAAM2, DACT1, DDX51, DDX6, DLG4, DUSP10, FGF2, GPER1, KRAS, LRRC66, MDM4, MEIS1, NKX3-1, NUDT5, PPP1R42, PRKCE, PRMT3, PTH1R, RBBP4, RPS27A, RXRA, SLIT3, TBC1D20, XRCC3

Column: NIHMS1554664-supplement-Sup_DataSet_5.xlsx-GO_ALS-Unnamed_141
Caption: top of the list by performing an incremental enrichment analysis (Methods, see Supplementary Data 4–**5**)  Supplementary Data 5 Gene ontologies of brain disorder risk genes based on cMAGMA
Genes (28): ALKAL2, BAG5, CALM2, CBL, CNOT7, DLX1, DYNC1H1, EGF, FANCM, GOLGA4, H3-3A, JAGN1, KDM4B, LDHC, LRP5, MAP2K2, MATN2, MEN1, MICALL2, NCOR2, NFASC, NUP85, OLFML2B, PHB1, PLEC, PRKN, TTBK1, WT1

Column: NIHMS1554664-supplement-Sup_DataSet_5.xlsx-GO_ALS-Unnamed_142
Caption: top of the list by performing an incremental enrichment analysis (Methods, see Supplementary Data 4–**5**)  Supplementary Data 5 Gene ontologies of brain disorder risk genes based on cMAGMA
Genes (26): ARID5A, ATP8A2, BRI3, CCT2, CD81, CLPX, CPA3, CTDSP1, DUSP6, EGFR, ERCC3, F2RL3, GJC2, GTF2F2, HCLS1, IL1B, INCA1, IRAK2, MATN1, NDUFA13, OR51E2, POT1, PTEN, RPL32, UBE2L3, YWHAZ

Column: NIHMS1554664-supplement-Sup_DataSet_5.xlsx-GO_ALS-Unnamed_143
Caption: top of the list by performing an incremental enrichment analysis (Methods, see Supplementary Data 4–**5**)  Supplementary Data 5 Gene ontologies of brain disorder risk genes based on cMAGMA
Genes (28): ADCYAP1, AKAP9, ALKAL1, ATG3, ATP5MG, BHLHE40, C2CD2L, CAPZA2, CHP1, CNTN4, CTDSPL, CTNNA3, DCC, FRZB, GIGYF2, HAT1, HMGB2, MED1, NFIB, POSTN, SRC, STXBP4, SUN1, SYK, TGM4, TRIM68, VWF, XRCC6

Column: NIHMS1554664-supplement-Sup_DataSet_5.xlsx-GO_ALS-Unnamed_144
Caption: top of the list by performing an incremental enrichment analysis (Methods, see Supplementary Data 4–**5**)  Supplementary Data 5 Gene ontologies of brain disorder risk genes based on cMAGMA
Genes (28): A4GALT, ADCY5, C1D, CCT2, DCTN1, DCUN1D3, E2F4, EGFLAM, GAREM1, GPD1, INKA2, KMT2D, KNSTRN, LRTM1, MSX1, NHLRC1, NTRK2, NUMB, PPFIBP1, PRDM9, RAD54B, RPL23, RPS3A, SLIT2, SPATA32, TMEM184A, TRIM44, TUT4

Column: NIHMS1554664-supplement-Sup_DataSet_5.xlsx-GO_ALS-Unnamed_145
Caption: top of the list by performing an incremental enrichment analysis (Methods, see Supplementary Data 4–**5**)  Supplementary Data 5 Gene ontologies of brain disorder risk genes based on cMAGMA
Genes (28): APBB1, ARRB2, BAIAP2L2, BLM, BMP10, BRSK2, CHUK, CLOCK, COA6, FMNL1, GPER1, HGSNAT, ISG15, KCTD6, KRT18, NCOA6, NGDN, NGF, NOTCH1, OSTN, PHB2, PLK2, PPIB, RELL2, RPL37, SLIT2, SNRPD2, SPRED2

Column: NIHMS1554664-supplement-Sup_DataSet_5.xlsx-GO_ALS-Unnamed_146
Caption: top of the list by performing an incremental enrichment analysis (Methods, see Supplementary Data 4–**5**)  Supplementary Data 5 Gene ontologies of brain disorder risk genes based on cMAGMA
Genes (28): ADGRB3, ADSS1, AKAP13, CCDC136, CD36, CHP2, DAAM2, DCUN1D3, DDX42, DGKQ, EGFR, IFI30, LRRTM3, MIS18BP1, NPPC, NUP62, PARD3, PLK1, PRKDC, PTPN6, RAB8B, SERTAD1, SHH, SMAD2, SMAD4, STAT3, SYMPK, WRN

Column: NIHMS1554664-supplement-Sup_DataSet_5.xlsx-GO_ALS-Unnamed_147
Caption: top of the list by performing an incremental enrichment analysis (Methods, see Supplementary Data 4–**5**)  Supplementary Data 5 Gene ontologies of brain disorder risk genes based on cMAGMA
Genes (27): AGT, CENPN, CLEC4D, COL1A2, DACT3, EPHA7, GNRH1, GOLGA7, HELZ, KIF4B, LPL, LRRK2, NDUFS5, NECTIN2, NKX6-2, PHB2, PRKN, RACK1, SMAD3, SNCA, SNRPB, STK38, TEP1, TGFBR2, TNFRSF11A, TRH, YWHAB

Column: NIHMS1554664-supplement-Sup_DataSet_5.xlsx-GO_ALS-Unnamed_148
Caption: top of the list by performing an incremental enrichment analysis (Methods, see Supplementary Data 4–**5**)  Supplementary Data 5 Gene ontologies of brain disorder risk genes based on cMAGMA
Genes (27): ATP5ME, ATP8B3, CAPRIN1, CCIN, CCN6, DDX47, DNAAF4, DYNLL2, EGLN1, ENPP1, ERBB2, LRRC3C, MCM7, NOTCH1, PAQR8, PCID2, PELI1, PHB1, POC1A, RPL7, SERPINB12, SGO1, SMAD3, TENM4, TNFRSF11B, TNIP1, UCP2

Column: NIHMS1554664-supplement-Sup_DataSet_5.xlsx-GO_ALS-Unnamed_149
Caption: top of the list by performing an incremental enrichment analysis (Methods, see Supplementary Data 4–**5**)  Supplementary Data 5 Gene ontologies of brain disorder risk genes based on cMAGMA
Genes (26): ANPEP, CDK1, CENPV, CLINT1, CLIP1, CYP7B1, DHX9, DUSP15, EMX1, EPHA1, ERCC6, ERN1, FUOM, GH1, ITSN1, MAPT, NUP214, OR51E2, RACK1, SIRT3, SNX9, STOM, TOPORS, UCMA, UNCX, WDR81

Column: NIHMS1554664-supplement-Sup_DataSet_5.xlsx-GO_ALS-Unnamed_150
Caption: top of the list by performing an incremental enrichment analysis (Methods, see Supplementary Data 4–**5**)  Supplementary Data 5 Gene ontologies of brain disorder risk genes based on cMAGMA
Genes (25): APP, CA4, CACNB3, CDKN2A, CHAF1A, COL5A1, CTR9, DBNL, DNMT1, DRD3, IL6, NKX6-2, NUDT9, PARVB, RARG, RMI1, RPL7A, RTEL1, SIPA1, SMO, TCL1B, THBS4, TMEM88, VWA2, ZNF219

Column: NIHMS1554664-supplement-Sup_DataSet_5.xlsx-GO_ALS-Unnamed_151
Caption: top of the list by performing an incremental enrichment analysis (Methods, see Supplementary Data 4–**5**)  Supplementary Data 5 Gene ontologies of brain disorder risk genes based on cMAGMA
Genes (24): C9orf72, CEP120, CHMP2A, COG7, ERCC6, FGF1, H3-4, HTRA1, IL10, KAT5, LAIR1, LRRK2, MTOR, NDUFS3, NKX2-8, NLRP12, NRXN1, PAK1, PARD3, PFKFB3, PRDM8, RPAIN, SLC39A13, THOC6

Column: NIHMS1554664-supplement-Sup_DataSet_5.xlsx-GO_ALS-Unnamed_152
Caption: top of the list by performing an incremental enrichment analysis (Methods, see Supplementary Data 4–**5**)  Supplementary Data 5 Gene ontologies of brain disorder risk genes based on cMAGMA
Genes (23): ADAMTS15, CD300A, CDKN2AIP, DFFB, EPHA2, ESRRA, IRGM, KLF4, LGI4, LRRC4C, MFF, MYBPC1, PAK1, PGK2, RARS1, RPA1, SERPINB7, SKIL, SYNE1, TBX6, TH, XPO7, ZYG11A

Column: NIHMS1554664-supplement-Sup_DataSet_5.xlsx-GO_ALS-Unnamed_153
Caption: top of the list by performing an incremental enrichment analysis (Methods, see Supplementary Data 4–**5**)  Supplementary Data 5 Gene ontologies of brain disorder risk genes based on cMAGMA
Genes (23): ADIPOQ, APCDD1, CENPX, CHMP1A, DAB2IP, DBN1, DIXDC1, FBN1, GREM1, H3-3B, INSR, LGALS9, MED16, NIBAN2, PDCD6, PFN3, PTPRJ, RAB26, RPS3, STRADA, TNIP2, TRIM28, XCL1

Column: NIHMS1554664-supplement-Sup_DataSet_5.xlsx-GO_ALS-Unnamed_154
Caption: top of the list by performing an incremental enrichment analysis (Methods, see Supplementary Data 4–**5**)  Supplementary Data 5 Gene ontologies of brain disorder risk genes based on cMAGMA
Genes (22): CHD3, DRD2, EFNA1, FAU, MAFA, MMP10, MYO6, NLGN2, NR2F1, PIM1, PINX1, PLAA, RAB31, RBSN, RPL24, SLC25A33, SMAD3, TERF2, THOC6, THRB, TIAM1, XCL2

Column: NIHMS1554664-supplement-Sup_DataSet_5.xlsx-GO_ALS-Unnamed_155
Caption: top of the list by performing an incremental enrichment analysis (Methods, see Supplementary Data 4–**5**)  Supplementary Data 5 Gene ontologies of brain disorder risk genes based on cMAGMA
Genes (21): ADAM23, AHSP, BMP1, CDK1, CYCS, DUSP10, EIF4E, LATS2, LTBP3, MYRIP, NR2C2, NRG1, NUP210, PARP6, PCNA, RAB24, RIPK1, SLC8A1, SVIL, TAOK2, VPS25

Column: NIHMS1554664-supplement-Sup_DataSet_5.xlsx-GO_ALS-Unnamed_156
Caption: top of the list by performing an incremental enrichment analysis (Methods, see Supplementary Data 4–**5**)  Supplementary Data 5 Gene ontologies of brain disorder risk genes based on cMAGMA
Genes (21): ACTR2, AGPAT2, AXIN2, DCTN4, FSHR, GAS6, ITGB6, MIB2, MMP14, NPNT, PDCD4, PTPRO, RAN, REEP2, RILPL2, S100A7, TEFM, TLR2, WNT10B, YWHAG, ZNF366

Column: NIHMS1554664-supplement-Sup_DataSet_5.xlsx-GO_ALS-Unnamed_157
Caption: top of the list by performing an incremental enrichment analysis (Methods, see Supplementary Data 4–**5**)  Supplementary Data 5 Gene ontologies of brain disorder risk genes based on cMAGMA
Genes (21): ACKR3, ANK3, ARRB1, CD14, CHD2, COL8A2, DRD3, EIF5A, GJD3, ITGA4, KIF20B, KMT5C, MYO5A, NUDT4, OTUD3, PPP1R1C, SHOX2, SKI, TMED10, UCN3, VPS4A

Column: NIHMS1554664-supplement-Sup_DataSet_5.xlsx-GO_ALS-Unnamed_158
Caption: top of the list by performing an incremental enrichment analysis (Methods, see Supplementary Data 4–**5**)  Supplementary Data 5 Gene ontologies of brain disorder risk genes based on cMAGMA
Genes (21): C1QTNF12, CAMK2D, CD14, CENPS, CREBZF, DYDC2, GPD1L, GPR27, LAMB2, MYH6, NMNAT1, NXT1, PER1, POU4F2, RNF139, ROR2, SLC45A3, SPTBN1, SRP19, SYT11, ZNF365

Column: NIHMS1554664-supplement-Sup_DataSet_5.xlsx-GO_ALS-Unnamed_159
Caption: top of the list by performing an incremental enrichment analysis (Methods, see Supplementary Data 4–**5**)  Supplementary Data 5 Gene ontologies of brain disorder risk genes based on cMAGMA
Genes (21): BCL2L11, CALR, CSN3, EFNA5, HHEX, LRRC15, MAP2K5, MEN1, PARVA, PPP3CA, PRM1, RIT2, RTN4, SYNJ1, SYT4, SYT9, THBS3, TNIP1, TRH, UQCRH, XPO4

Column: NIHMS1554664-supplement-Sup_DataSet_5.xlsx-GO_ALS-Unnamed_160
Caption: top of the list by performing an incremental enrichment analysis (Methods, see Supplementary Data 4–**5**)  Supplementary Data 5 Gene ontologies of brain disorder risk genes based on cMAGMA
Genes (21): CCNB1, COL6A5, CYP1B1, EGFR, FN1, GAA, HDAC3, MAPK8IP3, NRAP, PDE12, PLA2G6, PRKCE, PTPN11, PTPRR, RABGEF1, RTN3, RUVBL1, S100B, SPOCK1, SRRM1, TAPT1

Column: NIHMS1554664-supplement-Sup_DataSet_5.xlsx-GO_ALS-Unnamed_161
Caption: top of the list by performing an incremental enrichment analysis (Methods, see Supplementary Data 4–**5**)  Supplementary Data 5 Gene ontologies of brain disorder risk genes based on cMAGMA
Genes (21): AGAP3, ANXA3, BCL2, C3AR1, CCNB1, CDC73, COX8A, EGFL7, FEZF2, GOLGA7B, IQGAP1, MFHAS1, MSRB1, NRIP1, PID1, PPID, RFX6, TAL1, TOP3A, TXNDC9, WNT10B

Column: NIHMS1554664-supplement-Sup_DataSet_5.xlsx-GO_ALS-Unnamed_162
Caption: top of the list by performing an incremental enrichment analysis (Methods, see Supplementary Data 4–**5**)  Supplementary Data 5 Gene ontologies of brain disorder risk genes based on cMAGMA
Genes (21): ADAMTS20, ASAP1, CDCA8, CDH11, CYTL1, FAM20C, FGG, HDLBP, IMPACT, IPO8, LPIN1, MXRA8, NAP1L5, NOTCH1, ORMDL3, PPP3CA, PTEN, RAB11B, RCSD1, RPL30, SSTR2

Column: NIHMS1554664-supplement-Sup_DataSet_5.xlsx-GO_ALS-Unnamed_163
Caption: top of the list by performing an incremental enrichment analysis (Methods, see Supplementary Data 4–**5**)  Supplementary Data 5 Gene ontologies of brain disorder risk genes based on cMAGMA
Genes (20): ANO3, APC, APIP, BMAL1, BRAF, BSG, FGB, IMPDH2, INF2, IRS2, MMRN2, PAQR7, PARK7, PDGFD, RB1, RPS7, S100A9, SSH2, THY1, TSPYL6

Column: NIHMS1554664-supplement-Sup_DataSet_5.xlsx-GO_ALS-Unnamed_164
Caption: top of the list by performing an incremental enrichment analysis (Methods, see Supplementary Data 4–**5**)  Supplementary Data 5 Gene ontologies of brain disorder risk genes based on cMAGMA
Genes (21): AFG3L2, ARPC1A, ATG7, CAMK1, CAPZA1, CRB1, CSPG4, DRD2, EIF2AK3, FAM170B, HDAC11, HDAC3, KCNB1, NDUFV2, NR2F2, ORC3, PRNP, TSSK4, TSSK6, UBASH3B, WNT3A

Column: NIHMS1554664-supplement-Sup_DataSet_5.xlsx-GO_ALS-Unnamed_165
Caption: top of the list by performing an incremental enrichment analysis (Methods, see Supplementary Data 4–**5**)  Supplementary Data 5 Gene ontologies of brain disorder risk genes based on cMAGMA
Genes (21): BCL2, BEND3, ESR2, FMN1, HOOK1, ID4, LGALS8, LRRK1, MINK1, NAT10, NCF1, PODN, PRKCI, PRM3, PTPN22, RAB37, RXRA, TIRAP, TRIM11, UNC13B, USP19

Column: NIHMS1554664-supplement-Sup_DataSet_5.xlsx-GO_ALS-Unnamed_166
Caption: top of the list by performing an incremental enrichment analysis (Methods, see Supplementary Data 4–**5**)  Supplementary Data 5 Gene ontologies of brain disorder risk genes based on cMAGMA
Genes (20): BLOC1S1, CD248, CD36, CD46, COX5A, CYSLTR2, DYNC1LI2, GTF2A2, NAA16, NKX6-1, OLR1, OPA1, PAQR9, PRNP, RARG, SMAD4, TNP2, UCHL1, WNT7A, ZFAND2B

Column: NIHMS1554664-supplement-Sup_DataSet_5.xlsx-GO_ALS-Unnamed_167
Caption: top of the list by performing an incremental enrichment analysis (Methods, see Supplementary Data 4–**5**)  Supplementary Data 5 Gene ontologies of brain disorder risk genes based on cMAGMA
Genes (20): C1QTNF4, CRTC3, DMTN, DSCC1, DYSF, ERBB2, KLF15, MDFIC, NODAL, OSTN, PARP10, PFAS, PRDX1, RABGEF1, RELA, SELENOT, SLCO4C1, SWSAP1, ZFP36L2, ZG16

Column: NIHMS1554664-supplement-Sup_DataSet_5.xlsx-GO_ALS-Unnamed_168
Caption: top of the list by performing an incremental enrichment analysis (Methods, see Supplementary Data 4–**5**)  Supplementary Data 5 Gene ontologies of brain disorder risk genes based on cMAGMA
Genes (20): CALM3, CNN3, COG2, CPN2, CYC1, DCTN3, ESRRA, ESRRG, GRB7, H1-8, HNRNPA1, LPL, MYOCD, NRG1, PPEF2, PTPRR, RACK1, RASGRP1, SELP, TERT

Column: NIHMS1554664-supplement-Sup_DataSet_5.xlsx-GO_ALS-Unnamed_169
Caption: top of the list by performing an incremental enrichment analysis (Methods, see Supplementary Data 4–**5**)  Supplementary Data 5 Gene ontologies of brain disorder risk genes based on cMAGMA
Genes (20): ABLIM3, ARRB2, BARHL2, CALR, CNKSR3, DPM3, FIS1, ITGB2, KNL1, LTV1, PRDX6, SCRIB, SH3PXD2B, SH3RF2, SHH, SKI, SPTY2D1, STRN3, STX6, ZG16

Column: NIHMS1554664-supplement-Sup_DataSet_5.xlsx-GO_ALS-Unnamed_170
Caption: top of the list by performing an incremental enrichment analysis (Methods, see Supplementary Data 4–**5**)  Supplementary Data 5 Gene ontologies of brain disorder risk genes based on cMAGMA
Genes (20): ANGPT1, CALR, CENPO, CRABP2, DHTKD1, DMTN, ESYT2, GPC5, JUP, MDM2, NCK1, PLAAT3, RAB6A, RPL8, SERPINE2, SRC, SUN1, TNFRSF11A, TSPYL5, VAMP2

Column: NIHMS1554664-supplement-Sup_DataSet_5.xlsx-GO_ALS-Unnamed_171
Caption: top of the list by performing an incremental enrichment analysis (Methods, see Supplementary Data 4–**5**)  Supplementary Data 5 Gene ontologies of brain disorder risk genes based on cMAGMA
Genes (20): AGT, AKT1, CCN2, CDK5, DNA2, EFNA3, ISL2, KANK2, MEX3C, NPM1, PRKCA, RAD23A, RHOG, RPL26, SHMT2, SLC26A6, SSC5D, TLR1, TMEM127, XDH

Column: NIHMS1554664-supplement-Sup_DataSet_5.xlsx-GO_ALS-Unnamed_172
Caption: top of the list by performing an incremental enrichment analysis (Methods, see Supplementary Data 4–**5**)  Supplementary Data 5 Gene ontologies of brain disorder risk genes based on cMAGMA
Genes (19): ANO6, DDRGK1, DHX9, DRAXIN, FLCN, FOXC2, GCC2, METTL3, NDUFB1, NLRP12, PDZK1, PINK1, PPL, PRKRA, RPL29, SNORC, SSB, SYT2, TNRC18

Column: NIHMS1554664-supplement-Sup_DataSet_5.xlsx-GO_ALS-Unnamed_173
Caption: top of the list by performing an incremental enrichment analysis (Methods, see Supplementary Data 4–**5**)  Supplementary Data 5 Gene ontologies of brain disorder risk genes based on cMAGMA
Genes (19): ANXA2, CARM1, CENPE, CHEK2, DMTN, GFI1, GLMN, ILK, NCOA6, NDUFA12, NUP42, NYAP2, PEX19, RUVBL2, SYCN, TIAM1, TJP2, UMODL1, VPS36

Column: NIHMS1554664-supplement-Sup_DataSet_5.xlsx-GO_ALS-Unnamed_174
Caption: top of the list by performing an incremental enrichment analysis (Methods, see Supplementary Data 4–**5**)  Supplementary Data 5 Gene ontologies of brain disorder risk genes based on cMAGMA
Genes (19): BMERB1, CNST, COG3, COL18A1, CPNE9, DEFA1, EXOC3, FGF18, H3C13, ITGB1BP1, LMX1A, LPL, NDUFA6, PEX14, PRKD1, SRSF1, SYCP3, TBL1XR1, ZFYVE28

Column: NIHMS1554664-supplement-Sup_DataSet_5.xlsx-GO_ALS-Unnamed_175
Caption: top of the list by performing an incremental enrichment analysis (Methods, see Supplementary Data 4–**5**)  Supplementary Data 5 Gene ontologies of brain disorder risk genes based on cMAGMA
Genes (19): ADSS1, BCL10, BIN1, CNTN4, CTNNAL1, CXCR2, FRZB, GPC6, LRP5, MAF, NAB2, NABP2, NODAL, NUP62, PKDCC, PRKN, SFN, TOP1MT, WDR33

Column: NIHMS1554664-supplement-Sup_DataSet_5.xlsx-GO_ALS-Unnamed_176
Caption: top of the list by performing an incremental enrichment analysis (Methods, see Supplementary Data 4–**5**)  Supplementary Data 5 Gene ontologies of brain disorder risk genes based on cMAGMA
Genes (18): ATP6V0A2, BRCA2, CDK5R1, DGCR6, EEF2, EPCAM, H2BC21, LBH, MOSMO, NPPC, NPTN, PLPP3, RFTN2, RPH3AL, STAM, TMEM108, TXN, XCL1

Column: NIHMS1554664-supplement-Sup_DataSet_5.xlsx-GO_ALS-Unnamed_177
Caption: top of the list by performing an incremental enrichment analysis (Methods, see Supplementary Data 4–**5**)  Supplementary Data 5 Gene ontologies of brain disorder risk genes based on cMAGMA
Genes (19): ADGRG3, ALX1, ARIH2, BRAF, CAMK2N1, CTNNB1, EMILIN3, ENTPD5, H1-10, LAMP1, MAIP1, NCBP1, PAQR3, PCMT1, PHB2, PIF1, S100A8, SLIT2, TOR1B

Column: NIHMS1554664-supplement-Sup_DataSet_5.xlsx-GO_ALS-Unnamed_178
Caption: top of the list by performing an incremental enrichment analysis (Methods, see Supplementary Data 4–**5**)  Supplementary Data 5 Gene ontologies of brain disorder risk genes based on cMAGMA
Genes (19): ANP32B, ATF3, COX8C, CX3CR1, EFNA5, GFRA3, IL17RA, MCEMP1, NF2, PML, PURA, RBM14, RPS27A, SHC1, SNORC, SSR2, TNN, TOR1A, TRIM46

Column: NIHMS1554664-supplement-Sup_DataSet_5.xlsx-GO_ALS-Unnamed_179
Caption: top of the list by performing an incremental enrichment analysis (Methods, see Supplementary Data 4–**5**)  Supplementary Data 5 Gene ontologies of brain disorder risk genes based on cMAGMA
Genes (19): ADORA1, BMP8A, CHP1, COXFA4, DEFA3, DMAP1, EGFR, FANCD2, FGFR4, FLRT2, KIF2B, LRRTM1, RANBP6, RMP64, SMYD3, STAT3, STING1, STX17, TGFBI

Column: NIHMS1554664-supplement-Sup_DataSet_5.xlsx-GO_ALS-Unnamed_180
Caption: top of the list by performing an incremental enrichment analysis (Methods, see Supplementary Data 4–**5**)  Supplementary Data 5 Gene ontologies of brain disorder risk genes based on cMAGMA
Genes (19): ADA, ALOX15, ALOX15B, C9orf72, CTDSPL2, DEFA1B, DGAT1, DUSP19, EPHA5, ITGB3BP, MAP2K1, NAP1L1, NKX6-1, PRKCI, RFLNB, THBS2, TJAP1, TMPO, USP7

Column: NIHMS1554664-supplement-Sup_DataSet_5.xlsx-GO_ALS-Unnamed_181
Caption: top of the list by performing an incremental enrichment analysis (Methods, see Supplementary Data 4–**5**)  Supplementary Data 5 Gene ontologies of brain disorder risk genes based on cMAGMA
Genes (19): ATP6V0C, COL4A1, COX18, DNAAF4, H1-7, HCLS1, INSC, KIF2C, NFKBIE, NOG, NTRK2, OGDHL, RAB30, RNF149, ROR2, RYK, SCIMP, SIX3, TRIM25

Column: NIHMS1554664-supplement-Sup_DataSet_5.xlsx-GO_ALS-Unnamed_182
Caption: top of the list by performing an incremental enrichment analysis (Methods, see Supplementary Data 4–**5**)  Supplementary Data 5 Gene ontologies of brain disorder risk genes based on cMAGMA
Genes (19): BARD1, CDKN2A, CGB1, CSF1, ENPP1, FGF19, KNL1, LAMP1, LRRC4C, MELTF, NUF2, PAQR3, RPH3AL, RPL9, SEPTIN7, SH3TC2, SIAH1, THSD4, TSPYL4

Column: NIHMS1554664-supplement-Sup_DataSet_5.xlsx-GO_ALS-Unnamed_183
Caption: top of the list by performing an incremental enrichment analysis (Methods, see Supplementary Data 4–**5**)  Supplementary Data 5 Gene ontologies of brain disorder risk genes based on cMAGMA
Genes (19): CALD1, CAMK2N1, CDC50B, CENPP, EGLN2, FBXO28, HYAL3, MYH6, P2RY12, PAK1, PLSCR1, PRKCD, RTP3, SPTBN5, SSB, TCF7L2, TLX3, TOMM7, WT1

Column: NIHMS1554664-supplement-Sup_DataSet_5.xlsx-GO_ALS-Unnamed_184
Caption: top of the list by performing an incremental enrichment analysis (Methods, see Supplementary Data 4–**5**)  Supplementary Data 5 Gene ontologies of brain disorder risk genes based on cMAGMA
Genes (18): ATF3, CARD11, CSF1R, DMBT1, FNBP1L, GIPC1, GPR183, H3-5, HYAL3, NUP54, PARP1, PPRC1, RPS14, SHH, SRC, TAOK2, UVSSA, ZP3

Column: NIHMS1554664-supplement-Sup_DataSet_5.xlsx-GO_ALS-Unnamed_185
Caption: top of the list by performing an incremental enrichment analysis (Methods, see Supplementary Data 4–**5**)  Supplementary Data 5 Gene ontologies of brain disorder risk genes based on cMAGMA
Genes (18): ANK3, APRT, ARF6, CDK5, H2AX, HCAR2, HTT, NEK10, P2RY1, PPP3CA, PSEN2, RAB1A, RPS3, SELL, SPRY1, VAPB, VWC2, WNT7B

Column: NIHMS1554664-supplement-Sup_DataSet_5.xlsx-GO_ALS-Unnamed_186
Caption: top of the list by performing an incremental enrichment analysis (Methods, see Supplementary Data 4–**5**)  Supplementary Data 5 Gene ontologies of brain disorder risk genes based on cMAGMA
Genes (18): ASPH, C1QTNF12, CCR1, CD47, COL27A1, COMMD7, DUSP7, DYNC1LI1, FBN1, GPR37L1, LRRFIP1, MMP23B, MYOF, NOC2L, POU4F2, PRICKLE1, SDHD, YWHAZ

Column: NIHMS1554664-supplement-Sup_DataSet_5.xlsx-GO_ALS-Unnamed_187
Caption: top of the list by performing an incremental enrichment analysis (Methods, see Supplementary Data 4–**5**)  Supplementary Data 5 Gene ontologies of brain disorder risk genes based on cMAGMA
Genes (18): AHNAK, ANP32D, BAG5, CDK1, CENPC, DNAJC13, DPYSL4, GPER1, H1-0, HES5, HMGA2, IGF2R, MDM4, MMP1, NDUFS3, PLA2G6, RAPSN, SPRY1

Column: NIHMS1554664-supplement-Sup_DataSet_5.xlsx-GO_ALS-Unnamed_188
Caption: top of the list by performing an incremental enrichment analysis (Methods, see Supplementary Data 4–**5**)  Supplementary Data 5 Gene ontologies of brain disorder risk genes based on cMAGMA
Genes (18): ADSL, ARID5B, ARMC7, BMERB1, C5AR1, CDH2, GFRA1, HAND2, MFAP5, MOAP1, NHP2, PTP4A3, SELENOM, SNRPF, TSPYL1, USP8, WNK2, ZSWIM7

Column: NIHMS1554664-supplement-Sup_DataSet_5.xlsx-GO_ALS-Unnamed_189
Caption: top of the list by performing an incremental enrichment analysis (Methods, see Supplementary Data 4–**5**)  Supplementary Data 5 Gene ontologies of brain disorder risk genes based on cMAGMA
Genes (18): AMN, ATP5MF, BOD1, CDK5R2, CTNNB1, EBF2, GJA1, HMGB1, IL1B, NDRG2, NPY5R, PHB2, RAB40C, RITA1, SCARB2, STING1, TGM2, TIRAP

Column: NIHMS1554664-supplement-Sup_DataSet_5.xlsx-GO_ALS-Unnamed_190
Caption: top of the list by performing an incremental enrichment analysis (Methods, see Supplementary Data 4–**5**)  Supplementary Data 5 Gene ontologies of brain disorder risk genes based on cMAGMA
Genes (17): ANP32A, BMPER, CDCA5, COL15A1, FOXD1, HOOK3, IL18, LRTM2, NR4A2, PTEN, RAB8B, RFX6, SIAH3, SIRPA, USO1, VASP, XRCC6

Column: NIHMS1554664-supplement-Sup_DataSet_5.xlsx-GO_ALS-Unnamed_191
Caption: top of the list by performing an incremental enrichment analysis (Methods, see Supplementary Data 4–**5**)  Supplementary Data 5 Gene ontologies of brain disorder risk genes based on cMAGMA
Genes (17): CHCHD10, COL3A1, FEZF2, GAP43, GPER1, HMBOX1, IPO4, IRGM, MAPK11, MMP24, PEX5, PML, RPL27A, SMPD1, SVIP, UBC, VIT

Column: NIHMS1554664-supplement-Sup_DataSet_5.xlsx-GO_ALS-Unnamed_192
Caption: top of the list by performing an incremental enrichment analysis (Methods, see Supplementary Data 4–**5**)  Supplementary Data 5 Gene ontologies of brain disorder risk genes based on cMAGMA
Genes (17): CACNG2, COL6A6, DHX38, FER, GET4, H2BC26, ILK, INS, KIFC3, KTN1, LAMB2, PTPRD, STAT3, SYK, TERF1, TMEM225, UBE2L3

Column: NIHMS1554664-supplement-Sup_DataSet_5.xlsx-GO_ALS-Unnamed_193
Caption: top of the list by performing an incremental enrichment analysis (Methods, see Supplementary Data 4–**5**)  Supplementary Data 5 Gene ontologies of brain disorder risk genes based on cMAGMA
Genes (16): ATM, BCAS3, CPNE1, EFNA1, GPC2, ID4, IMPACT, IRS2, PLK1, POU4F2, PRKDC, RAD54B, STX3, TP53, TSPAN8, WNK2

Column: NIHMS1554664-supplement-Sup_DataSet_5.xlsx-GO_ALS-Unnamed_194
Caption: top of the list by performing an incremental enrichment analysis (Methods, see Supplementary Data 4–**5**)  Supplementary Data 5 Gene ontologies of brain disorder risk genes based on cMAGMA
Genes (15): ADAM8, BLM, CSNK1D, DUSP18, EIF4A3, EPS15L1, INCENP, NDRG2, PINX1, PTK2, RELA, THY1, UBL4B, VAMP2, YWHAB
